Paper: PMC11319197
Gene lists read by software from the paper's tables and supplementary files (Rummagene). Names were converted to human gene symbols, whatever the organism studied; row order is not kept.

Column: 41588_2024_Article_1839.nxml-Table_2-DNA_binding_protein
Genes (8): FOXA1, MYOG, PGR, ONECUT1, ZNF558, IRF2BP2, ZNF3, MED12
